Gene lists read by software from the paper's tables and supplementary files (Rummagene). Names were converted to human gene symbols, whatever the organism studied; row order is not kept.

Genes (38): AURKA, AURKB, BIRC5, BUB1B, CCNB1, CD247, CD3D, CD3G, CD4, CD80, CD8A, CDC20, CDC25A, CDC6, CDCA8, CDK1, CDK2, CENPA, CXCL1, CXCR4, E2F1, FOS, FYN, HCK, HJURP, ITGB5, ITK, KIF2C, LCP2, MAD2L1, NUP37, PIK3R3, PLCG2, PLK1, PRKCQ, RPA3, VAV3, ZAP70
Column: 1743-422X-9-77.nxml--Notes
Caption: change for the randomly selected four genes were consistent with the microarray results. PLK1, E**2**  Results of real-time PCR verificationE2F1TransPLK1BIRC5FYN

Paper: PMC3433351
